Paper: PMC12358110
Source: Rummagene, which extracts columns of genes from supplementary tables. Genes are given as human symbols even where the study used another organism, and not in the table's order.

Column: peerj-13-19729-s001.xlsx-Gene_markers-Gene
Genes (1788): PTGDS, ZNF750, LBH, SH3RF3, RXRA, RGS2, GJC1, KCNMA1, TRIM63, NIBAN2, CLIC3, CCDC50, CXCL14, RYR2, DEPP1, PCDH7, LCE3D, RUNX1, SACK1G, S100B, IER5, LAMC1, SERPINA9, PTHLH, ST8SIA1, OVOL1, UBE2L6, EIF4A2, GIMAP4, MYH11, MAPT, AKT3, TAGLN2, SRGN, CDKN2B, TIMP1, SPARC, MAPK12, PITPNA, ZFP91, TIMP3, MFAP4, INHBA, SMARCD3, PPL, INHBB, PAG1, GPR143, HOMER2, LRIG1, ATP13A4, MYOF, ITGB4, LTB4R, ARL2, CNN2, PPP4R1, NFKBIA, TUBB6, EZR, SLAMF8, FABP5, SLC25A38, BANF1, MFAP2, HSPB2, SUSD2, LAMC2, PAWR, RBMS3, NRCAM, SCEL, TXNDC5, UQCRB, EVI2A, PTPRM, PYCARD, C3, KLC3, ARHGAP24, MAP1LC3A, KRT24, KPLCE, CNN3, QPCT, GAS6, SPTLC3, GRINA, PRKACB, SFRP1, MSN, PCGF5, KIAA1217, DSC1, DDX60L, RANBP9, SLC6A14, CLU, ACTA2, PTPRS, GGCT, TAF10, GABRE, ANO8, RAB2B, AQP3, PNLIPRP3, SACK1A, FBXO7, CEBPB, RUNX3, HPGD, DLAT, HAS3, CABIN1, GPNMB, SLC43A1, INAVA, GPR15LG, VSNL1, CXCL16, G0S2, DMXL2, APOC1, FBLN2, RHOB, DDIT4, PERP, MT-ND4, IQGAP1, EHBP1L1, YBX3, CTHRC1, PLD1, PHLDB1, SLAMF7, PLAT, SYNPO2, CA8, ADIRF, SNCG, NTRK3, NLRC5, DENND2B, PCOLCE, SOX7, ARCN1, CLDN7, SERPINF1, ABCA12, S100A9, VIM, SPRR2G, INSM1, FMNL2, THEM5, VCAN, SLC30A4, MDFI, SEMA6B, IRX2, SLC6A17, ZNF185, SLURP2, CORO1A, FAR2, MMP3, TTC9, TPD52L1, PEA15, FSCN1, SYNE2, CDH11, RNASE1, OLFML2B, NSG1, PPP1R13L, SLC16A8, S100A12, POC1A, ACTB, KIF13A, SPRR2F, GJA5, S100A7A, ARID5B, UBD, STMN3, SPEG, CDCP1, KCNK5, LAIR1, CCL2, MFSD6, SFXN4, CXCL12, NXN, REXO2, ITGA2, TGM1, FOXRED2, MT-ND2, CPA4, SGK1, DEPTOR, SCPEP1, MAP7D1, PTGER3, H1-0, LAMA2, CKB, OTUD7B, BNIPL, ELF3, CRYAB, ARSB, RAPGEF1, PARVA, FBLN5, SLC25A4, C19orf33, PLEK, COL9A1, BMPR1B, CPNE5, RSAD2, TSPAN10, PDLIM3, CST6, ITPKB, BIRC3, PLS3, FLNC, CCS, ANKRD44, SOCS6, COL3A1, RAB11FIP1, NMI, MTURN, CMTM7, CATSPERT, SQOR, SAMD4A, HEG1, IL1RAP, SLC37A2, ADA2, TRAF3IP2, NLRP1, BNIP3L, ALS2CL, SAMHD1, OAS2, TRMT9B, BACH1, DHCR24, MAOB, SH3BGRL2, FLG, SERTAD4, CIMAP1B, HBA2, PFKFB3, PTK6, LCP1, TPM4, CNN1, IRF1, MCUR1, LCP2, CTSS, MLANA, C11orf24, EIF6, HSPA2, KLF4, DPAGT1, MMP2, H2AJ, NALF2, RLBP1, PLA2G2A, CDK5R1, MT2A, CYSRT1, PLA2G2F, NFATC2, GNA15, SEMA5A, BARX2, P2RX7, SERPINA3, STAT1, TMEM132A, ASAP1, PRTG, CASZ1, FTL, MCL1, IFI27L2, MMP7, SSC5D, MEST, SMPD3, CD44, CCND2, PKP1, TNFRSF12A, ANXA1, LAMA5, CDCA5, RAMP1, SLPI, CRTAC1, HR, SLC2A9, ZBP1, STAP2, SLC5A3, SACK1C, C1QTNF1, CRABP2, MMP12, HRNR, MYO18A, LUM, COL18A1, RHOD, C10orf90, ANKRD35, ST6GAL1, TUT7, FERMT3, DOCK10, IMMP2L, GABRP, MARCKSL1, LCE6A, HEBP2, JUN, CXCL3, ABHD5, SORBS2, MYO1D, CXCL11, SLC15A3, DEFB4A, WFDC12, C1QA, CD55, TAGLN, DEFB1, SIRAL2, GPAT3, CYP27A1, MGST1, SERPINB1, ARG1, CDHR1, RGL1, MARCKS, TRIP10, METRNL, MYL9, GSTO1, FHL1, LOXL1, SLC40A1, AQP5, RANGAP1, ITGB3, SERPING1, EN1, NFKB2, PGLYRP3, CDS1, H1-5, PYGB, RAB31, POU3F1, INSC, KRT80, CRCT1, CCN2, TOB1, PI3, AXL, YWHAQ, NKG7, KLF5, ANKRD13B, PALLD, CTSH, ALX1, CYBA, ZNF385A, TIGIT, NECTIN1, LYPD2, CD79A, AIF1L, SPI1, KPRP, PRKDC, MREG, MCF2L, GOLGA7B, ZNF550, FOXO3, PARD3, ARHGDIB, PARP9, PRAME, GP1BB, CCL5, ASB9, PLA2G4F, THBD, TUBB2B, CARMIL1, VGLL3, ATOH8, TSPAN1, MAMDC2, MMP17, WARS1, HINFP, RAB9B, KRT17, SYNPO, APOE, ATP2B4, RAPGEFL1, GCNT3, GBP4, IFI16, CCDC8, DSC3, MALL, SLX9, TPRG1, JCHAIN, FAM89A, SNCA, SYBU, CSGALNACT1, FGFBP1, SOWAHC, PDP1, MX2, CARD18, LDLRAD3, CDH5, PIK3C2B, DAPP1, TUBA1C, GSTP1, SOX10, CYC1, PLPP3, TNC, RASSF3, RBPMS, PAFAH1B2, LRRC32, TXNDC17, EXOC6B, FAP, ARHGAP40, GREM1, IGFBP3, ACKR2, GMPR, PDGFRB, PLEKHO1, VCAM1, RNF214, CAND2, HK1, SLC38A2, IL1B, ETS2, SERPINB13, THRSP, FCGR3A, CTSZ, PTPRF, CEACAM6, COL5A2, ANXA2, SPRR2D, KMT2A, ANKRD33B, DSG1, ACAP3, MITF, APOBEC3G, ATP5MG, COL14A1, NOTCH3, RESF1, POF1B, FCER1G, APCDD1, IL32, MT1A, ROR1, SCUBE2, CEACAM5, CTNNBIP1, LCN2, SAMM50, NET1, CALML3, ATP6V1C2, LILRB2, RASGRP2, RAB27A, SIK3, NIPAL2, CSF1R, CERS3, RASSF10, SCUBE1, ADGRG6, APOL1, CYBB, SRGAP1, SOX9, CADM1, DDR1, SOD2, CSTB, ABTB2, FCRL5, HEPHL1, LCE2C, FOS, SVEP1, FST, SORBS1, KRT15, BICD2, ADAMTS2, FXYD3, BEST1, PLCH2, SMIM31, PIM2, APOL6, FNDC1, RFLNB, STMN2, WDFY1, CEBPA, BTG1, RNF227, PTGS1, GAN, LAG3, NHERF2, ESRP2, DSP, TMEM54, GNAO1, GEM, ANTXR1, HMOX2, PRKCE, MYO10, CRYBG2, IL1A, CD9, CTSB, PITX1, MBOAT2, SERPINB5, DES, SEMA3F, STAT3, YAP1, ARRDC3, BCL2A1, CDH3, CCDC80, PNP, STARD13, FMN1, PRRG4, SLURP1, PTPRD, TIAM2, FOSL2, IFIT3, KRT2, STT3A, TGFA, CPXM2, NDRG4, EPS8L1, SLC7A5, PPP1CA, FRMD4A, CALD1, GBP6, TMEM123, CLCA2, EMB, IFNGR2, ETS1, TMPRSS11D, GALNT1, GYPC, MXD1, IFT46, HS6ST1, A2M, TMEM97, SPRR3, RHCG, MACROD1, NDUFS3, LAPTM5, GNB4, SPRR2B, GATM, TNS1, DERL3, TMSB10, PRDX2, MT-CYB, CRYL1, ALDH3B1, RHOBTB3, PLEKHN1, RAB25, TMEM79, ARL6IP5, PDLIM4, AP1S2, BICDL1, OSBPL9, LRRC7, BASP1, KRT19, S100A8, LMNA, SDC1, C1QB, RAB34, FPR3, CILP2, PARP12, DST, EDIL3, PTPRZ1, SPIDR, NCALD, LAP3, MTSS1, CRLF1, ANKRD28, ANK3, BHLHE40, ZBTB10, RAB27B, CHMP4C, RORA, FAM110A, CRYBG1, RBP1, S100A10, HIPK2, PDE4D, HBB, LIPM, MYO5A, GPD2, GMNN, XAF1, KCNE4, PORCN, ARHGEF4, PTGS2, ATP1B3, CPQ, KCTD12, CITED1, FLG2, AKAP12, EPSTI1, PCSK7, SFRP2, LRRC15, ZYX, FZD6, LAD1, TNFRSF14, ACER1, KRT23, ANXA3, PLBD1, SPTSSB, KRT6A, RAMP2, CPM, LYZ, CYTL1, RASSF4, CPPED1, LRRN4CL, SACK1B, ALOX12B, ARAP2, ACP7, PIR, VPS11, ARNT2, ADM, SERPINA12, KLHL14, SLC10A6, LMOD1, PYGL, CTXND1, PMP2, GGH, SLC16A3, GNAI1, PRMT3, SERPINB4, CPA3, KIRREL1, ARL5A, TMEM140, SDC2, MAN1A1, MRTFA, TINAGL1, LGALS9, PRICKLE1, RHOV, TPX2, CES4A, CIITA, APOL3, TFAP2C, KYNU, TNFRSF19, COMT, SCNN1B, SBNO2, MYO16, ANXA5, EVPL, DENND2C, ZBTB7C, MXRA5, RIGI, S100A1, CITED4, TSPAN4, GLI3, CYTH3, VMP1, VAV3, ELOVL7, CD4, TUBB4B, STON2, SPHK1, FAM162A, PPP1CB, BPIFC, PPP2R3A, GPX3, CAPN3, NUPR1, GPR157, LCE2A, PHLDA1, RBM47, DEGS1, APOD, CFL1, TNIP1, TNFSF10, KREMEN1, CMPK2, RDH10, BRI3, EDN1, H1-10, ARX, SOCS3, H2BC21, GDF11, L1CAM, C11orf71, SLC12A8, ANKRD54, YOD1, SPRR5, IER3, SLC25A12, STK32A, DENND2D, TRAF1, COL1A1, IL4I1, IL16, KRT78, DHCR7, COX18, PLA2G4E, ANAPC7, IFFO2, IFI30, LRATD1, EHD2, SYNGR1, CBL, TNXB, CAPG, ELL2, FDCSP, RENBP, TRAPPC4, FOXN1, PSPH, SLC20A2, GLUL, GSN, MT1X, HPS5, MGP, STAT2, CD53, MMP9, MEGF6, ASS1, CDK14, TEX9, STAB1, ZBTB7B, RGS5, HES2, ZNF549, FTH1, DOCK9, PODN, ABL1, LY6G6C, SAT1, OSGIN2, CMIP, PPBP, FMOD, HMBS, CKMT2, LY6D, COL5A1, OR51B5, EPS15, MFGE8, TNFAIP3, CCDC85B, MTSS2, EPGN, DPT, SCD, RAB23, PLK2, GPC1, ZPR1, SGK3, SIDT2, TMEM86A, ST14, MPEG1, LGALSL, ESRP1, ISG15, SDR9C7, H1-1, CYRIB, PPFIBP2, EGR1, TPM2, CSRP1, CRACR2A, COL11A1, EPAS1, EPYC, TGFBI, GDPD5, MX1, SGCD, RTTN, IL7R, CEACAM1, S100A2, TUBB2A, TJP1, ASPN, ADGRB1, AHNAK2, TMPRSS13, SEPTIN5, RECQL4, IL1R2, SLC1A5, IFRD2, LY6K, CST2, NUP210, CD74, DIO2, PPP1R14B, CAVIN1, SH3BP4, GAPDHS, LCE2D, MSI2, MINK1, PNPLA1, MIA, MPP7, TXNIP, BMAL2, SERPINB9, ETV5, NHSL3, PRSS23, SPRR2E, LIMD2, CXCL10, SULF1, BLMH, LOXL4, C2, SOX6, FMNL1, IFI27, CHCHD10, MXRA8, CLTB, EIF2AK2, AEBP1, SPINT2, S100A13, HMOX1, SOSTDC1, IFI44, TMEM45A, CAV1, TGM5, ELOVL4, PIK3R1, EFNA3, CRTAP, COL7A1, SGSM3, ELN, NEDD9, KLK13, LCE3E, FARP1, TACC2, PREX2, EGLN3, GLTP, CLEC2B, NNMT, QDPR, ITM2B, IL18BP, BOC, CENPM, RCN1, IKZF1, S100A6, ETV4, IFIT1, PSORS1C2, SULF2, PRDM7, EXPH5, SMPDL3A, PAX3, CXCL1, VEGFB, DAAM2, NEU2, LGALS1, ITGB5, AMOTL1, ADGRL2, JUND, ABLIM1, ST3GAL4, ASAP3, IL20RB, DBI, TINCR, KRT1, TSC22D3, OLFM1, NRG3, SS18L1, COL17A1, HSPA12A, SLC29A1, LGALS3BP, MYO5B, CAPN1, KIF26B, KLK5, SH3D19, OAS3, S100A14, SLC15A1, SCG3, LRP1, AZGP1, CYP4F22, SHISA9, TMEM106C, CNNM1, VWF, GPM6B, PIP4K2A, RFTN1, SERPINB3, CHI3L2, RNF150, SERPINH1, ATF6B, METRN, CLEC11A, ZCCHC17, CPEB2, SLC2A1, S100A4, GRHL2, GATA3, ZFP36, WASL, PTPN14, MAF, KRT6C, PRDM15, ALDH3B2, CHL1, CAMK1D, PECAM1, BTG2, PAM, CALHM6, RHOC, MAFB, FGFR3, MAP7, FYB1, COL1A2, FBLIM1, UPK1B, POU2AF1, SORT1, PATJ, TMEM119, CXCL6, ACSL1, PRSS3, NR4A1, IL36RN, TBC1D2, FGFR2, SH3RF2, FHL2, MCM7, AHNAK, HMGA2, TP73, EPB41L4B, CA2, ARHGAP28, PPP1R12B, ICAM1, ANXA9, SPRR2A, WSB1, SNX25, PIK3R3, PHLDA2, FXYD5, USP2, ALDH1A3, DDX60, JUP, C1orf74, HMCN1, NAB1, CXCL2, SERPINB7, MXRA7, TACSTD2, DLL1, GJB6, SBSN, MPZL2, DSG3, SYTL1, DLX3, COL11A2, NECTIN4, AVPI1, GRHL1, ACTC1, A2ML1, MMP11, CCL4, ADAM23, F3, ANKH, KLK10, SIRPA, PPP2R2C, LGI3, ITPKC, FAT2, DIPK1B, PIK3C2G, PLXNB1, HOPX, TRIM7, ZC3H12A, GBP1, ARHGAP42, TIAM1, NAMPT, TPM1, DEGS2, TIMM8B, UBR4, EPHB6, CCDC3, ATP1B1, LTBP2, TRIM2, FN1, ALDH3A1, BICDL2, MAST4, ARHGEF5, HTATIP2, MCC, SH3BGRL3, WNT5A, NCOR2, TMEM260, RAB3D, TUFT1, SLIT3, ANGPTL4, DCN, B2M, OSM, BDH1, SACK1H, CERCAM, SESN3, PRKG2, CFB, CALB2, GPX2, S100A16, PODXL2, SEL1L3, TFCP2L1, ZC3H7B, MUCL1, SERPINB2, EPHX3, IDO1, SLC37A4, DOCK3, PSAT1, MAGED2, GULP1, CHI3L1, ITM2C, ARL4C, SEMA4B, IL24, LCE2B, TYRP1, TAP1, BCL11A, TENT5C, LAX1, CHKA, CLIP4, CD38, CD63, PDZRN3, HCLS1, NOTCH1, CYB5R2, GJB2, SULT2B1, PHACTR1, GSDMA, EGFR, IRX4, PPP1R14A, PARVB, GLB1L2, KLK9, FERMT1, IRF4, CSF2RA, CCL19, GBP5, HYOU1, PPFIBP1, PTPN13, PSMB9, ITGA6, CD5L, PI15, TXNDC11, CLIP1, AIM2, AADACL2, EMILIN1, SERPINB8, CD36, XYLT1, EPHA2, CXCL5, LNPK, DPYSL2, TMEM184A, TRIM29, ST3GAL6, IL10RA, PROS1, SELENOP, NINJ1, MYO5C, LIMD1, IRF6, ATP2C2, SPP1, KRT75, COXFA4L3, ROBO1, SFN, PTTG1IP, TMPRSS4, ARHGAP4, DUSP7, IGFBP5, WWC1, THSD4, RASAL2, CASP4, ID4, PACS1, FGF7, BCL9L, KLK6, SEPTIN8, CYBRD1, IPPK, SPTLC2, IVL, DUSP1, SRSF4, VGF, IL12RB2, KRT16, NCCRP1, FSTL5, PPARGC1A, PLA2R1, ALDH3A2, HSPB1, IFI44L, ISG20, ECM1, GSG1L, LPAR6, SPON1, BGN, CSTA, B3GNT5, ADCY2, MUC1, EREG, TPD52, PLA2G4D, EVL, OPLAH, RNF182, HAL, HMGA1, ARHGAP31, HTRA1, MT-ND4L, PYCR1, DLX5, OTOF, IMPA2, MYL6, CCN3, EGR3, C12orf75, TYROBP, CXCL9, PITPNM2, ANKRD30B, CEBPD, SPRY2, CA14, ID1, GPRC5A, TM4SF1, PIM1, CTSK, WIPF1, ACVR1C, INPP4B, CDH23, ARID1B, KLF2, AQP1, ANXA8, CD163, NFKBIZ, LAMB3, OSMR, RCN3, TYR, INTS6L, IFT81, ZNF462, TMSB4X, GUCY1A1, PRSS51, KLK11, EPHA8, ECE1, MCAM, LMO7, C1orf116, SELENOM, CDA, IL1RN, IFIT2, ACTG2, KCNN2, WWTR1, NOG, ATP11B, EPHX1, MYO6, CREG1, ANO9, RND3, SOX15, MS4A7, CST7, GAB2, DMKN, ACP3, IGSF11, MYEF2, GPR87, CPSF7, ENG, AREG, KLK7, C11orf96, CABLES1, MT-ATP6, MCM4, TRIB2, POU3F3, PLP1, C1QC, RELB, ADGRF1, SERINC2, COL4A1, CDSN, MT-CO3, ZNRF1, PYDC1, CDC42BPG, COL4A2, CYB5R1, PMEPA1, SBSPON, KRT10, MBP, P2RY2, MSRB2, PGLYRP4, TF, PSMB8, CWH43, CLDN1, S100A11, FSTL1, MYCBP2, DUOXA1, ITGBL1, BST2, PSMC3, MAL2, GPR158, CCNG2, DHRS9, PSAPL1, PDK1, KLK8, RMND5A, COL12A1, ALDH2, STXBP6, DAB2, SERPINB12, MMP10, OAS1, TESC, PRDX1, ASPH, NMRK2, GBP2, BST1, TRIM16, PLAAT4, GRK3, ITGAX, DGAT2, CHP2, CDH12, STEAP4, TNIK, PKP3, FLNB, TIMP2, KRT14, TBC1D16, ZFP36L1, PTGFR, TRIM22, IER2, TMEM134, KRT6B, FXYD1, ADRB2, FHDC1, GSDMC, HAPLN3, CD24, GPRC5B, LINGO2, F11R, ID3, RGS10, SERPINE2, MMP1, THY1, SDR16C5, THRA, CBLB, ANGPTL7, GTSE1, IGFBP7, PARP14, PSAP, GDAP1, BACE2, DSC2, MATN2, UPP1, HCN2, IL36G, TAP2, AIF1, TRPS1, SOX21, TMEM45B, HERC5, COL8A2, ABHD12B, HERPUD1, LSP1, ITPRID2, INPP5F, APBB2, NDRG2, ARHGAP32, SAMD9, EMP1, S100P, DSG2, ZNF106, NIPAL4, H1-3, RMDN1, COL6A1, ENTHD1, ACTA1, SLC45A2, CD82, KRT7, ITGB8, COXFA4L2, XBP1, PNRC1, PLD2, ECM2, PTP4A3, FOXC1, FKBP10, PDPN, COMP, PNPLA3, VAMP8, C1R, FAM43A, STK24, GJB3, PTPRJ, PLP2, TMEM176B, POSTN, FGL2, DUSP4, PLCB4, PI16, CCL22, PCSK2, GALNT3, SPRR1B, CHST11, MRC2, CD109, SEMA3C, KIF1C, CLNS1A, BHLHE41, KRTDAP, SH3BP5, PDCD4, LYPD3, CDH13, B3GALNT1, PRSS8, MCOLN2, ADAM19, SSR4, LCE1A, TLE5, BCL3, GIMAP7, SCARB2, GNPTAB, SH3PXD2A, TNS4, DIPK1A, EFS, SDCBP2, MYO1B, RAB38, SLC5A1, LYPD5, ARLN, THBS2, PRSS22, APP, ZEB2, MS4A6A, IFI6, FBLN1, GJB5, IDE, PLAUR, CDKN1A, ARHGEF37, SRPK1, CNFN, MT-CO2, PDE7A, LRRTM1, GRHL3, IL2RG, COL6A2, SPTBN2, WFDC5, RNASE7, MT-ND6, PPM1A, CARHSP1, TMEM40, CASP14, ITGA3, WASF2, CD14, TNFAIP2, FOSB, ARHGAP8, TAFA5, LCE1C, PPP1R3C, FNIP2, NTN4, ZNF704, BTBD10, RLN2, LAMA3, ROBO2, KRT5, ABLIM3, DSTYK, CORO2B, STAG3, MARCO, LCE1B, FBXW7, PHKB, COPZ2, SLC38A5, HK2, HSPB6, FLNA, DUSP16, ERO1A, NFIX, SLC35B2, PTPN3, SORL1, EHF, SLC6A6, PTGFRN, PLXNC1, COL2A1, B4GALT6, CFD, JAG1, H2AX, TDRD3, PPIF, SACK1F, MACC1, C5orf46, TP63, EDNRB, SPOCK1, ASPRV1, CLDN4, C3orf52, CXCL8, PRDM1, TM7SF2, C1S, SCARB1, IL33, KCNK6, TMEM154, VAMP5, KRT9, NRBP2, MZB1, COL6A3, SUCLG1, FILIP1L, CPEB4, RCHY1, DKK3, FYN, DGKA, AHR, DNAJB6, SPNS2, SYTL2, BIRC7, UNC13D, TYMP, SMAGP, SAMD9L, MAB21L4, CTSF, SMOC2, ELMOD1, MYLK, HAPLN1, KCNAB2, PDZK1IP1, IFIH1, NDUFB9, TGM3, SCNN1A, TUBA4A, SPINT1, MPZL3, LGALS3, THBS1, TRAM2, PCSK5, DSTN, FBN1, DNAJC13, FAM174B, JUNB, SLC22A15, IL6, CALML5, CSNK2A2, EPPK1, SPINK6, PPP1R14C, TP53AIP1, ZFP36L2, MARCHF3, TMEM98, MAP4K5, SPINK5, NES, METTL9, UBE4A, PSEN2, SOCS1, KIT, PROM2, TMPRSS11E, PRELP, EPS8L2, LOXL2, ADAMTSL4, COL16A1, CITED2, PRRX1, RDH12, FOXM1, ANKS1B, MUSTN1, CRIP1, MAPK13, CHD7, HSPB8, NPAS2, KIFC1, GM2A, TRIQK, PCMTD1, LRPAP1, BCL11B, TRAK2, TMOD3, MAL, OCIAD2, CXCR4, ATP12A, HELZ, ITGA11, MDK, PGAM2, PRSS27, NDRG1, C1orf21, CCN1, CBLC, CA12, IGFBP4, IFITM3, GJA1, MMP28, CAV2, CCL8, PTPRK, C6orf132, EFEMP1

Column: peerj-13-19729-s001.xlsx-PSF_markers-Sink
Genes (327): BRCA1, PDPK1, RRM2B, FASLG, CPT1C, FADS2, BAG4, AFDN, EPO, PARD3, NCOR1, AKT3, F2RL2, FLT1, CXCL8, NKD1, CCL11, CAMK4, XIAP, IFNW1, ENO1, MEF2C, TP73, CCL4L1, IL18, ATF4, BCL2, RPS6KB1, IGFBP3, ABL1, MTOR, NOS2, FOXO1, IL33, CDK2, PTK2, CARM1, SRSF1, CD86, CCN2, IL2, BIRC2, BIK, SORBS1, GTF2I, ICAM1, ARF6, CXCL10, IFNB1, RAPGEF5, PLAU, CR2, ULK1, MAPK14, SMO, ATF2, AXIN1, ID2, DDIT3, TFRC, IL4, PHKA1, IFNA1, IL1B, CR1, CXCL1, CYP27A1, C5AR1, CAMP, PGK1, CREB3, SLC2A4, GSK3B, VASP, MAX, RASSF5, SERPINB5, LPIN1, MCL1, RHOA, SNAI2, ARPC5, CXCL9, PAK1, WAS, SCP2, PCK1, PTPN13, ITGB2, RPS6, PTCH1, PXN, MYB, PDE2A, EDN1, CASP9, HES1, CACNA1C, SCD, ACSL1, PLIN2, CDKN2B, CCNG2, IL10, HSPB1, MYL9, GAPDH, ITGA2B, RCHY1, STAT5A, ACADM, SLC2A1, STK4, CPT2, CCL5, APOC3, LPL, ITGAX, IL7R, ILK, THBS1, FOS, DBI, CCL19, ACADL, NFATC1, ADCY1, MYLK4, PTEN, IFNG, CASP7, NOS3, TNFSF13B, JUND, IKBKG, PTGS2, RAC1, UBC, AREG, RAD21, IFNE, SHC2, HHIP, SOD2, CCL13, CCL22, MYC, EIF4E, RB1, ENDOG, CFLAR, REL, IL13, CDH1, HMOX1, NOS1, ITGAL, AMPH, BCL2L1, BCL2L11, CYP8B1, PPARG, AFP, TNFSF10, ATP2A1, SERPINE1, BIRC5, CRK, PPP3CA, PLTP, CXCL12, FOXO3, FABP4, MFN1, CCNE1, KLF2, MARCKS, HRK, ELAVL1, CASP8, NOTCH1, IL23A, ETS1, STAT1, RAB5A, VCAM1, RXRA, MCM2, ITPKA, TP53AIP1, CCL21, MMP7, RBX1, ROCK1, APOA5, PLG, SLC8A2, CCL17, CD80, CCND1, PPARGC1A, SGK1, BCL2A1, NFKB2, C3AR1, CFL1, CSF2, FASN, ELK4, IL12A, IL5, ANGPT1, EHHADH, CCL2, TRAF1, FCER1A, FBP1, HMGCR, GLI2, CD82, STAT3, EIF4B, GADD45B, GFAP, MYO10, ERBB3, VSIG4, PLAUR, MAPT, TEK, CAMK2A, TF, CYP7A1, CDK4, AMH, CASP3, ADIPOQ, GLI1, MMP1, BBC3, IL6, UCP1, CXCL2, NR4A1, MAPK8, PRKCA, IFNK, EIF4EBP1, ACAA1, EGF, NR1H3, PKN3, ATP2B1, CCL3L3, APOA2, ITGAM, FABP3, CXCL11, PPIF, GK, LTBR, PLA2G4B, ME3, SMAD7, YAP1, SMAD4, EGR2, DDB2, TP53, GYS1, HMGCS1, NPPA, PDE1A, TNF, CDKN1A, JUN, APOA1, GSN, CCNB1, DFFB, ELK1, ACTB, NFKB1, CD72, MAPK1, CD36, HK1, IL17D, ID1, PFKFB3, CEBPB, ORC6, TTI1, TIAM1, PLCE1, ACOX1, NCF1, FAS, TNFRSF10B, PTK2B, F2R, FGF1, ALDOA, SLC27A4, FCGR2B, CDKN1B, PFKL, FABP1, PIM1, AOX1, CBL, BAD, VEGFA, OLR1, CD40, GRB10, ANGPTL4, PLD1, GADD45G, TNFAIP3, ADGRB1, TIMP1, NFKBIA, DNM1L, E2F1, CNGB1, SOX2

Column: peerj-13-19729-s002.xlsx-PSF_markers-Sink
Genes (299): ACTB, PKLR, LPL, IL5, PLCE1, FABP4, CXCL10, TF, CASP3, PTEN, PTPN13, ALDOA, MAPK8, GK, CCL17, IL12A, PFKFB3, C5AR1, CDK4, RAF1, ABL1, NKD1, IKBKG, NLRP3, GCK, VASP, IL10, CD86, BIRC5, PLTP, ITGA2B, FOXO1, CAMK2A, TP53, PRKCA, ICAM1, MAPT, MAPK14, SNAI2, BCL2, GLI1, PLD1, SIAH1, GRB2, ELK1, IFNA1, NFATC1, PTGS2, NR1H3, BID, ACADM, ACACA, NFKBIA, ACADL, SGK1, SMAD7, PXN, ENDOG, CREB3, SCP2, PCK1, PLA2G4B, VEGFA, CCND1, CCL3L3, FGF1, LTBR, SLC2A1, CCNG1, CYP8B1, RAB5A, MYO10, CR1, THBS1, GADD45G, CPT2, APAF1, IL23A, OLR1, CCL13, DBI, CAMK4, RHOA, TNFRSF10B, WAS, E2F4, GRB10, RBX1, NCOR1, STAT1, IGFBP3, RALBP1, CPT1C, AXIN1, APOA2, IL6, MYC, CCNE1, CLIP1, CXCL9, CRK, CCL19, PLIN2, PDPK1, TRAF1, RAC1, ANGPT1, TEK, IL4, SORBS1, SLC27A4, HK1, ID2, MYL9, APOC3, HES1, PAK1, TP53AIP1, STEAP3, AFDN, NPPA, NOS3, CFLAR, MMP1, IFNG, MMP7, FASLG, EPO, CNGB1, FLT1, CXCL12, EIF4EBP1, ACOX1, CD40, CYP27A1, ILK, SLC8A2, CDKN1A, RAP1A, IL18, GFAP, CCL2, NFKB1, CASP8, RAPGEF5, SOX2, GABARAP, ULK1, STAT5A, NCF1, RIN1, EHHADH, EIF4B, FASN, AMH, PPARD, AREG, CYP7A1, GSN, CCN2, CDH1, APOA5, MARCKS, RCHY1, ADIPOQ, HSPB1, TFRC, ACAA1, CFL1, ERBB3, G6PC1, NFKB2, PDE1A, FOS, GTF2I, PPP3CA, SERPINE1, PRKACA, ETS1, FAS, BBC3, SCD, IGF1, HMOX1, PHKA1, ITGAL, GPR161, BCL2L1, IL2, CXCL1, APOA1, HHIP, DNM1L, MEF2C, ANGPTL4, AKT3, CASP9, RAD21, TNFAIP3, JUN, FOSL1, PPIF, XIAP, TP73, CARM1, CD36, IFNB1, MYLK4, IL1B, F2RL2, IFNK, HRK, ATP2A1, CCL22, GAPDH, ROCK1, SESN3, UCP1, SHC2, JUND, FADS2, CD80, BAD, IFNE, BCL2A1, TNFSF13B, PGK1, CCL4L1, VCAM1, COP1, MCM2, LPIN1, STAT3, REL, PARD3, CXCL11, AFP, ITGB2, RPS6KB1, NOS2, CCL5, CDKN1B, PFKL, PPARG, GLI2, CXCL2, FOXO3, DFFB, ADGRB1, UBC, DDB2, AMPH, STK4, EGR2, ACSL1, EGF, TNF, RRM2B, CXCL8, RASSF5, STMN1, PDE2A, EIF4E, IL17D, MAPK1, CCL21, ADCY1, BCL2L11, IFNW1, BDNF, SERPINB5, ME3, EDN1, ATF4, AIFM2, MCL1, BIRC2, F2R, ARPC5, PTK2B, TIAM1, CD82, CCN4, TSC2, ENO1, MYB, FBP1, CSF2, HMGCS1, ID1, SLC2A4, TTI1, PLAU, CAMP, FABP1, TIMP1, RPS6, FABP3, GADD45B

Column: peerj-13-19729-s003.xlsx-PSF_cluster_3_border_vs_core-sink_name
Genes (6): CDKN2B, CCND1, GLI1, JUN, THBS1, SOD2

Column: peerj-13-19729-s003.xlsx-PSF_cluster_1_border1_vs_core-sink_name
Genes (10): CCL4L1, MYL9, ARF6, WAS, STAT5A, IL6, ARPC5, CCL3L3, IL12A, GSN

Column: peerj-13-19729-s003.xlsx-PSF_cluster_0_border_vs_core-sink_name
Genes (28): TIAM1, PRKACA, E2F1, ELK1, NFKB1, HRK, FOS, FASLG, SNAI2, FAS, MCL1, PTCH1, HSPB1, NOTCH1, DDB2, STAT3, CCND1, TNNI3, PDE10A, TP53, THBS1, BCL2, RIN1, HHIP, GLI1, MFN1, JUN, RALGDS
